Paper: PMC11605124
Gene lists read by software from the paper's tables and supplementary files (Rummagene). Names were converted to human gene symbols, whatever the organism studied; row order is not kept.

Column: 41598_2024_80474_MOESM2_ESM.xlsx-Enumerated_Value-Unnamed_15
Genes (34): CASP3, SAMHD1, IL13, IL5, TLR3, CCL7, IFNA1, CXCL1, CCL22, HGF, CCL3, IL2, CCL2, BCL2, TNF, GATA3, IL10, IL6, CALCA, IL12B, MAPK10, IFITM1, TLR9, CCL4, MCL1, CXCL10, IL4, TLR7, CCL5, MX2, IFI44, GPT, TAC1, CXCL2
